Paper: PMC10776924
Source: Rummagene, which extracts columns of genes from supplementary tables. Genes are given as human symbols even where the study used another organism, and not in the table's order.

Column: mmc1.docx-5-Marker
Caption: Supplementary Material
Genes (8): CCR7, CD4, CD69, CD8A, CXCR3, FAS, LAMP1, TNFRSF9
